Paper: PMC9451536
Source: Rummagene, which extracts columns of genes from supplementary tables. Genes are given as human symbols even where the study used another organism, and not in the table's order.

Column: elife-80089.nxml--Level
Caption: Nine individuals with SCI were currently taking anti-spastic medication (baclofen and/or tizanidine and/or gabapentin; **Table 1**)  Spinal cord injury (SCI) participantsT8C4C3C5C2C7T10
Genes (5): C2, C3, C4A, C5, C7
